Source: Rummagene, which extracts columns of genes from supplementary tables. Genes are given as human symbols even where the study used another organism, and not in the table's order.

Genes (198): ABL1, GUSB, DRD2, CES1, TP73, S100P, GCDH, RIGI, GRM3, LNPEP, NTRK3, FOLH1, NUP214, TFPI, CYSLTR2, GRM2, MMAB, AR, MPO, TBXA2R, TLR8, CSK, HCRTR2, ARHGEF12, ABCC1, USP14, LYN, HDAC7, F2, FABP4, TRPA1, GRK5, CYP2C9, KDM1A, HDAC8, CITED2, SIGMAR1, CNR1, GABRB3, CSNK2B, CHRNA7, CNR2, TAB1, CA1, CD1B, ADORA1, TIE1, ROS1, SCN5A, PTPN2, SLC6A4, SCD, MTNR1A, RANBP2, CDK1, FGR, TYRO3, CRHR1, HDAC9, OXER1, MMP13, CHRM1, PRPS1, GABRA1, CYP19A1, CTSK, MMP8, CA2, LDHB, NFKB1, SLC9A1, PSMB1, RUVBL1, NTRK2, BLVRA, MAOA, ARHGEF7, TLR1, GPBAR1, MTRR, THRA, FAP, ABCB1, LDHA, CACNA1B, SLC2A1, FUT8, PLK4, GABRG2, CYP2C19, F13A1, CDK5, CHUK, GLS, HIF1A, NR3C2, HTR1B, MAPK14, CCND1, FAAH, ITK, CTSL, NFE2L2, HTR2B, CDC25B, EGLN1, ITGB1, FABP3, P2RX7, ATG4B, MEF2A, DHPS, ADORA2B, CYP2E1, PREP, SOD2, HTR2C, SLC6A5, KAT6A, HTR3A, AZGP1, ALOX12, EZH2, PHF8, PKN1, GSTP1, HTR2A, BDKRB2, FPR2, CDC25C, RAB7A, HDAC2, HDAC4, ADAM10, FGFR4, GRIN1, BRD4, NR1I2, NFAT5, HSD11B1, MYNN, FLT1, TNNC1, CTSD, SCN9A, FGFR3, CAPN1, OPRM1, PTGDR2, LGALS3, SLC22A2, CTSB, KCNA5, HDAC1, HSP90AA1, FPR1, NR1I3, DHFR, CYP17A1, GSK3B, HTR6, RORC, PTGDR, MAOB, KCNH2, RPSA, TOP1, HCRTR1, GRK2, SLC47A1, ELANE, CXCR4, ALK, HDAC11, HDLBP, CACNA1H, KLF5, DRD1, CCR1, PIP4K2C, CYP27A1, RNF31, C5AR1, MDM2, ACACB, TRIM24, PRCP, HSD11B2, APEX1, TOP2A, ACLY, RGS6, LIPE, GRB2, EPHX2, IDH1, ARSB, TMPRSS6
Column: Table1.XLSX-Sheet1-Ondansetron_and_AKI_198

Genes (111): RIGI, CCND1, CYP2C19, DHPS, IDH1, DUSP3, LYN, HSD11B2, AR, HTR3A, CYP19A1, HSP90AA1, RNF31, AZGP1, RGS6, TLR8, TAB1, CPSF4, KDM1A, GSTP1, MAPK14, USP14, HIF1A, LGALS3, HDAC9, CAPN1, GCDH, CITED2, HTR2A, USP19, CHUK, GALM, FPR2, GRK5, MPO, FAAH, CNR1, EZH2, TLR1, FABP3, APEX1, TBXA2R, ALOX12, P2RX7, SLC2A1, CLPP, TOP1, CTSB, CYP2E1, CALML3, MEF2A, ITGB1, KAT6A, ACLY, ALK, ARSB, TYRO3, DRD2, FABP4, HDAC4, MMP8, ELANE, EPHX2, NR3C2, ROS1, EGLN1, FPR1, CXCR4, GUSB, ARHGEF7, ABCB1, CTSD, OPRM1, GSK3B, GLS, ITK, DRD1, BRD4, FGR, NR1I3, NFE2L2, CTSL, FLT1, MDM2, C5AR1, ADAM10, CHRNA7, CYP17A1, NTRK3, CCR1, TFPI, GRK2, CYP2R1, TIE1, NFKB1, FOLH1, GRB2, CDC25C, HSD17B3, ABL1, RPSA, F13A1, SOD2, LIPE, KLF5, F2, ABCC1, RAB7A, ADORA2B, NR1I2, CYP2C9
Column: Table1.XLSX-Sheet1-Ondansetron_and_Sepsis_111

Genes (26): RAB7A, CTSL, RORC, AR, EGLN1, NFKB1, TLR1, HIF1A, MMP8, GUSB, FLT1, TFPI, GSK3B, MAPK14, TLR8, RIGI, ABL1, NFE2L2, MPO, ELANE, CTSB, HSD11B2, F2, GSTP1, CXCR4, TRPA1
Column: Table1.XLSX-Sheet1-Ondansetron_and_ARDS_26

Paper: PMC11372243
